Source: Rummagene, which extracts columns of genes from supplementary tables. Genes are given as human symbols even where the study used another organism, and not in the table's order.

Genes (210): ACTL6B, ADNP, ADORA2A, AHI1, ALDH5A1, ANK2, ANKRD11, ANKS1B, APBA2, ARHGAP32, ARHGEF10, ARID1B, ARX, ASH1L, ASPM, ATP1A3, ATP2B2, AUTS2, AVPR1A, BCKDK, BCL11A, BRINP3, CACNA1C, CACNA1F, CACNA1G, CACNA1H, CACNA2D3, CADM1, CADPS2, CAMK2A, CAPRIN1, CC2D1A, CD38, CDKL5, CELF4, CELF6, CHD2, CHD7, CHD8, CIC, CNTN4, CNTNAP2, CNTNAP4, CSNK1E, CTNNB1, CTNND2, CTTNBP2, CUL3, CYFIP1, DAGLA, DEAF1, DHCR7, DIP2A, DISC1, DLG4, DLGAP1, DLGAP2, DMD, DMPK, DNMT3A, DPP6, DPYSL3, DRD1, DRD3, DSCAM, DVL3, DYRK1A, EEF1A2, EIF4E, EIF4G1, EN2, ERBIN, ESRRB, EXT1, FEZF2, FMR1, FOXG1, FOXP1, FOXP2, GABRB2, GABRB3, GLRA2, GRIA2, GRID1, GRID2, GRIK2, GRIK4, GRIN1, GRIN2B, GRIP1, GRM5, GSTM1, GTF2I, HDAC4, HMGN1, HOMER1, HOXA1, HTR1B, HTR3A, IL1RAPL1, IMMP2L, IQSEC2, ITGB3, KCNMA1, KCNQ2, KCTD13, KDM5A, KIRREL3, KMT2A, LRFN2, LRRC4, MAGEL2, MAOA, MBD3, MBOAT7, MCPH1, MDGA2, MECP2, MEF2C, MET, MTHFR, MTOR, NBEA, NEGR1, NF1, NLGN1, NLGN2, NLGN3, NPAS2, NR2F1, NR3C2, NRCAM, NRP2, NRXN1, NRXN2, NTNG1, NTNG2, NUAK1, OPHN1, OTUD7A, OXT, OXTR, PAK2, PCDH10, PCDH19, PER1, PITX1, PLAUR, PLN, POGZ, PRICKLE1, PRICKLE2, PRKCB, PRKDC, PTCHD1, PTEN, PTGS2, RAB39B, RAI1, RAPGEF4, RBFOX1, RELN, RHEB, RIMS1, RPS6KA3, SCN1A, SCN2A, SCN8A, SEMA5A, SETD5, SHANK1, SHANK2, SHANK3, SLC1A2, SLC25A12, SLC4A10, SLC6A1, SLC6A3, SLC6A4, SLC6A8, SLC7A5, SLC9A6, SLC9A9, SLITRK5, SPAST, ST8SIA2, STK39, STXBP1, SYBU, SYN1, SYN2, SYNGAP1, TAOK2, TBR1, TBX1, TCF20, TCF4, THRA, TOP3B, TRIM32, TRIO, TRPC6, TSC1, TSC2, TSHZ3, UBE3A, UPF2, UPF3B, USP7, WDFY3
Column: 41598_2025_86114_MOESM3_ESM.xlsx-SFARI_RBP_TF_gene_list-SFARI_Gene__04-03-2023release

Genes (18): ABI2, ANK2, ANKRD36C, AP1B1, CD47, DNM1, DST, HSPH1, MAN2A1, MAP4, MINK1, NRXN1, PTPRF, RIMS2, SH3GLB1, TPD52L2, ZNF177, ZNF559-ZNF177
Column: 41598_2025_86114_MOESM5_ESM.xlsx-hsa_DAS_intersection_analysis-Gene_symbol; 41598_2025_86114_MOESM5_ESM.xlsx-hsa_DAS_intersection_analysis-ENSEMBL_Gene_ID

Genes (8): ABI2, AP1B1, CD47, DNM1, MINK1, NRXN1, PTPRF, RIMS2
Column: 41598_2025_86114_MOESM5_ESM.xlsx-SynGO_Analysis-Genes

Paper: PMC11754816 (part 3 of 3)
